Paper: PMC3971581
Source: Rummagene, which extracts columns of genes from supplementary tables. Genes are given as human symbols even where the study used another organism, and not in the table's order.

Column: evu030.nxml--Human_Match
Caption: fingerprints with annotated human genes and models in other species and are likely orthologs (**table 2**)  Predicted Novel Mouse Genes with Excellent Fingerprint Match in Other SpeciesGLI4ZNF471ZNF582ZNF570ZNF660ZNF853ZNF567ZNF331ZNF16
Genes (9): GLI4, ZNF16, ZNF331, ZNF471, ZNF567, ZNF570, ZNF582, ZNF660, ZNF853
